Gene lists read by software from the paper's tables and supplementary files (Rummagene). Names were converted to human gene symbols, whatever the organism studied; row order is not kept.

Genes (2098): A2M, AACS, AADAT, AARD, ABCA6, ABCB10, ABCB5, ABCC5, ABCD1, ABHD17C, ABHD2, ABHD3, ABI2, ABLIM2, ACADSB, ACAN, ACOT13, ACOT7, ACOX2, ACP2, ACP6, ACSF2, ACSL1, ACTN1, ACVR1, ADAM17, ADAM19, ADAM23, ADAM9, ADAMTS15, ADAMTS17, ADAMTS3, ADCY3, ADD3, ADGRB1, ADGRG6, ADISSP, ADM, ADORA2B, ADPGK, ADRA2C, ADSS2, AFAP1L2, AFF2, AFF3, AFG3L2, AFTPH, AGO1, AGO3, AHNAK2, AHR, AHRR, AIFM1, AIMP2, AK2, AK4, AK5, AKAP1, AKAP12, AKAP9, AKIRIN2, AKR1A1, AKR1B10, AKT3, ALAS1, ALDH18A1, ALDH3A2, ALDH7A1, ALPK2, AMACR, AMD1, AMDHD2, AMIGO2, AMMECR1, AMOT, AMOTL1, AMPH, ANGPT1, ANKH, ANKIB1, ANKRD27, ANKRD29, ANKRD30B, ANKRD33B, ANKRD44, ANKS1A, ANKS1B, ANKS6, ANO6, ANTXR1, ANXA1, ANXA5, ANXA9, AOPEP, AP1AR, AP1S2, AP2S1, AP3M2, AP3S2, AP5B1, AP5Z1, APLP2, APMAP, APOBEC3G, APOD, APOE, APOLD1, APP, APPBP2, APPL2, AR, ARB2A, ARFGAP1, ARFIP1, ARHGAP24, ARHGAP29, ARHGAP35, ARHGAP39, ARHGAP5, ARHGEF4, ARHGEF5, ARIH2, ARK2N, ARL15, ARL3, ARLN, ARMCX2, ARNT2, ARRB1, ARRDC3, ARRDC4, ARSB, ARSD, ARSG, ARSJ, ARSK, ART3, ASAH1, ASB1, ASB2, ASB9, ASH2L, ASPNAT, ASRGL1, ATAD3B, ATF6, ATF7IP2, ATOH8, ATP10A, ATP10B, ATP10D, ATP11B, ATP1B1, ATP1B3, ATP5F1C, ATP6AP2, ATP6V0D2, ATP6V1C1, ATP6V1G1, ATP6V1H, ATRAID, ATRN, ATRNL1, ATXN3, AURKB, AUTS2, B3GALNT1, B3GALT1, B3GALT2, B3GAT1, B3GNT5, B4GALNT3, B4GALT4, BAAT, BAG3, BAG5, BAG6, BAIAP2L1, BAIAP2L2, BAMBI, BAZ2A, BAZ2B, BBOX1, BBS12, BBX, BCAN, BCAR3, BCAS3, BCL6, BCL9, BDNF, BEND6, BEST1, BFAR, BFSP1, BHLHE40, BHLHE41, BICD1, BICD2, BIRC7, BLTP3A, BMAL2, BMI1, BMP2, BMP7, BMP8B, BMPER, BMPR1A, BNC2, BOD1, BPNT2, BRD10, BRIX1, BRWD3, BTD, BTG1, BUB1, BZW2, C12orf75, C1GALT1C1, C1QTNF3, C1orf21, C21orf91, C22orf23, C2orf72, C3AR1, C3orf70, C5orf15, C5orf22, C5orf47, C6orf89, C8orf33, CA13, CA14, CA8, CABLES1, CADM4, CADPS, CALB2, CAP2, CAPG, CAPN5, CAPRIN2, CARD14, CASD1, CASK, CAV1, CAV2, CAVIN1, CAVIN3, CBX5, CBX7, CCDC136, CCDC186, CCDC25, CCDC43, CCDC50, CCDC81, CCDC85C, CCL3, CCNG1, CCPG1, CCR1, CCT2, CCT5, CD151, CD164, CD200, CD276, CD44, CD46, CD58, CD63, CD68, CD81, CD82, CD99L2, CDC16, CDC20, CDC25A, CDC25B, CDC42BPG, CDC42EP3, CDC50A, CDCA7, CDH1, CDH2, CDH4, CDH7, CDK18, CDK19, CDK2, CDK5R1, CDK6, CDKN2B, CDKN2C, CDS2, CDV3, CEMIP, CENPV, CEP126, CEP15, CEP170, CEP70, CEP85L, CERK, CERKL, CFAP20, CFAP20DC, CFAP298, CFAP61, CFI, CGN, CHAF1B, CHCHD3, CHCHD6, CHD2, CHL1, CHMP1B, CHN1, CHN2, CHORDC1, CHPF2, CHPT1, CHRM3, CHRNA6, CHST11, CHST2, CHST6, CHST7, CHSY1, CHSY3, CHUK, CIPC, CISH, CIT, CKAP4, CKMT1A, CKMT1B, CLASP1, CLCN7, CLDN2, CLIC4, CLIP3, CLK4, CLMN, CLN5, CLN6, CLN8, CLSTN1, CNIH1, CNIH3, CNKSR3, CNOT12, CNOT6, CNP, CNPY4, CNTN6, CNTNAP3, CNTNAP3B, CNTRL, COL11A1, COL16A1, COL18A1, COL22A1, COL27A1, COL4A1, COL4A2, COL5A1, COL6A5, COLGALT2, COPA, COPS8, COQ8A, CORO1C, CORO2A, CORO2B, COTL1, CPD, CPPED1, CREB3, CREBRF, CRELD2, CRIM1, CRIP2, CRTC3, CRY1, CRYAB, CSGALNACT1, CSK, CSMD3, CSPG4, CSPG5, CSRP1, CSRP2, CST1, CSTPP1, CTAGE4, CTBS, CTDSP2, CTHRC1, CTNNAL1, CTNNB1, CTNNBIP1, CTR9, CTSB, CTSD, CTSH, CTSL, CTTNBP2NL, CUBN, CX3CL1, CXADR, CXCL16, CXCL8, CXCR4, CXXC5, CYB5D2, CYB5R2, CYCS, CYFIP2, CYP27C1, CYP4F11, CYP7B1, CYTH3, DAAM2, DAB2, DAB2IP, DAG1, DAZ1, DAZ2, DBR1, DBT, DCBLD1, DCBLD2, DCC, DCLK1, DCLRE1C, DCPH1, DCT, DCUN1D3, DDIT4, DDR2, DDX39A, DDX5, DDX56, DENND4A, DEPTOR, DFFA, DGKI, DGUOK, DHRS1, DISP1, DIXDC1, DKC1, DLX1, DLX2, DMRTA1, DNAAF5, DNAH6, DNAH9, DNAJB11, DNAJB4, DNAJC10, DNAJC18, DNAJC3, DNASE1L1, DOCK3, DOCK4, DOCK5, DOCK9, DOK5, DPYSL3, DPYSL4, DPYSL5, DRAP1, DSP, DST, DSTN, DTNBP1, DTX3L, DTX4, DUS3L, DUSP1, DUSP10, DUSP16, DUSP2, DUSP5, DUSP6, DYNC2LI1, DYNLT3, ECE1, EDARADD, EDEM1, EDIL3, EDNRB, EEA1, EEF1A2, EEF2K, EEIG2, EEPD1, EFHC1, EFHD2, EFR3B, EGFL8, EGLN3, EGR1, EGR3, EHBP1, EHBP1L1, EHD1, EHD4, EIF3B, EIF3K, EIF4A3, EIF4E3, EIF5A2, ELAVL1, ELF1, ELMO1, ELMOD1, ELOVL2, ELOVL4, EMB, EMC1, EMC10, EMC7, EMILIN1, EMILIN2, EMP2, EMSY, EMX2, ENAH, ENC1, ENDOD1, ENPP1, ENPP4, ENTPD1, ENTPD4, ENTREP2, EPAS1, EPB41L2, EPB41L4B, EPB41L5, EPCAM, EPHA3, EPHA5, EPHB1, EPHB3, EPHX1, ERBB3, ERCC1, ERGIC1, ERGIC2, ERICH1, ERLEC1, ERLIN1, ERLIN2, ERO1B, ERP44, ERRFI1, ESRP1, ETFB, ETS1, ETV1, ETV5, ETV6, EVA1A, EVC, EXOC6B, EXOSC2, EXT2, EXTL1, EXTL2, EYA1, EZR, F2RL1, F5, FAAP20, FADS3, FAF2, FAM110B, FAM133A, FAM135B, FAM149A, FAM168A, FAM174B, FAM234A, FAM3A, FAM3C, FAM53B, FAM78A, FAM78B, FAM89A, FAM89B, FAM8A1, FANCE, FANCL, FARP2, FASTKD1, FASTKD2, FAXC, FAXDC2, FBRSL1, FBXL20, FBXL7, FBXO32, FBXO41, FCMR, FEM1C, FEN1, FERMT2, FEZF1, FGD4, FGF1, FGF13, FGF14, FGF2, FGFBP3, FGFRL1, FHOD3, FICD, FKBP14, FKBP7, FLRT3, FLT1, FLVCR1, FLVCR2, FMNL3, FNBP1, FNBP1L, FNDC10, FNDC3A, FNDC3B, FNIP2, FNTB, FOSL1, FOXC1, FOXD2, FPGT, FREM1, FREM2, FRMD4A, FRMD4B, FRMD6, FRMD8, FSCN1, FST, FSTL5, FTH1, FURIN, FUS, FUT4, FUT8, FXYD6, FYB1, FYCO1, FZD1, FZD4, FZD6, FZD7, FZD8, G6PC3, G6PD, GABARAPL1, GABRA5, GABRB3, GALNT10, GALNT14, GALNT2, GALNT3, GALNT7, GAPDH, GAPDHS, GAREM1, GAREM2, GAS6, GAS7, GASK1B, GATAD2A, GBE1, GBP1, GBP2, GBX2, GDPD5, GFPT2, GGCX, GGPS1, GINM1, GIT2, GJA3, GJB1, GK, GLB1L3, GLDC, GLE1, GLG1, GLI3, GLUD2, GMPR, GNAL, GNAQ, GNAS, GNE, GNG12, GNG2, GNG4, GNS, GOLGA4, GOLGA6L9, GOLM1, GOLM2, GOSR1, GOT1, GPAT3, GPAT4, GPATCH2, GPATCH4, GPC1, GPC3, GPC4, GPC6, GPD1, GPR107, GPR143, GPR153, GPR155, GPR157, GPR27, GPR37, GPR55, GPR85, GPRC5B, GPRIN3, GPSM2, GPX8, GRAP2, GREB1, GREB1L, GRID1, GRK3, GRK5, GRK6, GRPR, GSK3B, GSTA4, GSTK1, GSTO1, GTF2H5, GUCY1A2, GULP1, GXYLT2, GYG1, GYG2, H1-0, H2AZ1, HACD1, HAPLN1, HAS2, HAS3, HBP1, HDAC11, HDAC9, HECTD3, HEG1, HERC5, HES2, HEXA, HEXB, HEY1, HFE, HHAT, HHIPL2, HIBCH, HIPK2, HIVEP3, HKDC1, HLA-DPA1, HLA-DPB1, HLA-DQB1, HLA-F, HM13, HMCN1, HMG20B, HNRNPD, HNRNPDL, HNRNPF, HOMER2, HOOK1, HOOK3, HOXB6, HOXB7, HOXD1, HPGD, HPN, HPS3, HPSE, HR, HRCT1, HRG, HRNR, HS3ST1, HS6ST2, HSPA12A, HSPA13, HSPA14, HSPA4, HSPA4L, HSPA5, HSPD1, HSPG2, HTRA1, HYOU1, ICAM1, ICAM5, ID1, IDH1, IDH3A, IER3, IFI16, IFI44, IFITM3, IFNAR1, IFNGR2, IFRD1, IFT70A, IFT80, IGF1R, IGF2BP3, IGFBP3, IGFBP5, IGIP, IKBIP, IL10, IL12RB2, IL13RA1, IL13RA2, IL15, IL16, IL17B, IL17D, IL1RAPL2, IL27RA, IL6R, ILKAP, IMP4, INCENP, INPP5F, INSR, INTS10, INTS15, INTS3, INTS9, INTU, IPO8, IQGAP2, IRF4, IRS1, IRS2, IRX6, ISM1, ISOC1, ITFG1, ITGA1, ITGA10, ITGA2, ITGA3, ITGA5, ITGA6, ITGA9, ITGB1, ITGB1BP1, ITGB3, ITGB5, ITIH5, ITIH6, ITM2B, ITPKB, ITPR2, ITPR3, ITPRID2, ITSN1, IVNS1ABP, JAM2, JAZF1, JMJD6, JMY, JPT1, KALRN, KAZN, KBTBD11, KBTBD8, KCNAB1, KCNAB2, KCNC4, KCNH1, KCNJ10, KCNMA1, KCNMB4, KCNN2, KCNN4, KCNS3, KCTD12, KCTD15, KCTD7, KDM3A, KDM5A, KDM7A, KHDRBS1, KHDRBS3, KIAA0040, KIAA0408, KIAA0513, KIAA0930, KIAA1549L, KIF13A, KIF13B, KIF16B, KIF21A, KIF26A, KIF3C, KIF5C, KIF6, KIN, KIRREL1, KLF8, KLF9, KLHL20, KLHL28, KLHL29, KLHL36, KMT5B, KRCC1, KREMEN1, KRT15, KRTAP19-1, KRTAP7-1, KYNU, L1CAM, L2HGDH, L3HYPDH, LAMA4, LAMB1, LAMB3, LAMC1, LAMC3, LAPTM4A, LAPTM5, LCP2, LCTL, LDB3, LECT2, LEF1, LEPROT, LETMD1, LGALS3, LGI3, LIF, LIFR, LIMD1, LIMK1, LIMK2, LIN28B, LINGO1, LINGO2, LINS1, LITAF, LIX1L, LMAN1, LMAN2, LMAN2L, LMLN, LMO7, LNX1, LNX2, LONP2, LONRF1, LOXL2, LOXL3, LPAR3, LPIN1, LPP, LPXN, LRATD2, LRFN4, LRP1, LRP2, LRP6, LRP8, LRRC15, LRRC28, LRRC3, LRRC8D, LRRFIP1, LRRK2, LSAMP, LTBP3, LUZP1, LYSET, LYZ, LZTS1, M6PR, MACF1, MACROH2A1, MAD1L1, MAF, MAFB, MAFF, MAFK, MAGEA10, MAGEC1, MAGED1, MAGED2, MAGI1, MALSU1, MAML1, MAML2, MAML3, MAN1A2, MAN2A2, MAN2B2, MANBA, MANEA, MANF, MAOB, MAP2, MAP3K20, MAP3K5, MAP3K9, MAP4K3, MAP4K4, MAP4K5, MAPK8, MAPK9, MAPKAPK3, MAPRE3, MARCKSL1, MARS2, MATN2, MBD5, MBL2, MBNL2, MBOAT1, MBOAT2, MBOAT7, MBP, MBTPS1, MCAM, MCC, MCIDAS, MCL1, ME1, MED10, MED15, MED9, MEGF8, MEGF9, MEMO1, MERTK, METTL9, MFHAS1, MFSD12, MGAM2, MGST1, MIA, MIA3, MIB1, MICA, MICAL1, MICAL2, MIMS2, MINDY3, MINPP1, MITF, MKLN1, MKRN1, MLANA, MLPH, MME, MMP1, MMP15, MMP16, MOCOS, MOCS2, MORC4, MOSMO, MOSPD2, MOXD1, MPC1, MPZ, MPZL1, MREG, MRFAP1, MRNIP, MRPL19, MRPL37, MRPL42, MRPL44, MRPS25, MRPS30, MRPS35, MRPS5, MRPS6, MRPS9, MRTFA, MRTO4, MSANTD3, MSANTD4, MSRB3, MSX2, MT1X, MT2A, MTBP, MTERF1, MTMR9, MTR, MTRR, MTSS2, MTUS1, MUC5B, MXRA7, MYEF2, MYEOV, MYL6, MYL9, MYO10, MYO1D, MYO3B, MYO5B, MYO9B, MYPN, N4BP3, NABP1, NADK, NALF2, NARS1, NARS2, NAV2, NBEA, NBL1, NBPF14, NBR1, NCALD, NCAPG2, NCOA3, NCSTN, NDFIP1, NDNF, NDRG1, NECTIN3, NEDD4L, NETO2, NEU3, NF2, NFE2, NFE2L1, NFE2L3, NFKB1, NFKBIE, NGFR, NHS, NIBAN1, NIPA1, NIPAL3, NKX1-2, NKX2-4, NKX3-1, NLGN1, NLN, NOL9, NOMO2, NOP14, NOP56, NOP58, NOPCHAP1, NPAS1, NPAS2, NPIPB3, NPM1, NPPC, NPTN, NPTX2, NPTXR, NQO1, NQO2, NR1H3, NR3C1, NR4A2, NR4A3, NRBF2, NREP, NRG1, NRG3, NRIP3, NRP1, NRP2, NRROS, NRXN3, NSD1, NSG1, NSMF, NSUN2, NTM, NUCB2, NUDCD3, NUDT10, NUDT11, NUDT19, NUDT4, NUP155, NUP210, NUP93, NXPE3, OAF, OAS3, OCA2, OLFML3, OMG, OPA1, OPHN1, ORC6, OSBP2, OSBPL10, OSBPL6, OSGIN2, OSMR, OST4, OSTC, OSTM1, OTUD3, OTULINL, OXCT1, P2RX6, P2RY1, P3H1, P3H2, P4HA1, P4HA2, PABPC1, PACSIN2, PAG1, PAIP1, PALS1, PAM, PAQR8, PARD3, PARP1, PARP8, PATL1, PAWR, PAX9, PBRM1, PC, PCBP1, PCDH1, PCDH7, PCDH9, PCDHB14, PCDHB15, PCDHB5, PCM1, PCNX1, PCNX2, PCSK5, PCYOX1, PDCD10, PDCD4, PDCL3, PDE4DIP, PDE7B, PDGFC, PDGFD, PDGFRA, PDGFRL, PDIA3, PDIA4, PDIA5, PDIA6, PDLIM1, PDLIM7, PDSS1, PDXDC1, PDZRN3, PEDS1, PEG10, PELI1, PELI2, PELO, PEPD, PER3, PERP, PEX26, PFKFB4, PFN2, PGAP1, PGCKA1, PGD, PGM2L1, PGM3, PGM5, PGRMC1, PHACTR1, PHACTR2, PHC2, PHLDA1, PHLPP1, PIAS2, PIAS3, PID1, PIGM, PIGN, PIGO, PIGS, PIK3AP1, PIK3C3, PIK3CD, PIK3IP1, PIK3R1, PIK3R3, PIP4K2A, PITPNM2, PKDCC, PKIG, PKMYT1, PLA2G6, PLAAT1, PLAGL1, PLAT, PLB1, PLCG1, PLD3, PLEC, PLEKHA1, PLEKHA4, PLEKHA5, PLEKHA7, PLEKHF1, PLEKHG3, PLEKHH2, PLK2, PLOD1, PLOD2, PLPP3, PLS3, PLSCR1, PLTP, PLXNA2, PLXNC1, PMAIP1, PMEL, PMEPA1, PMP2, POFUT1, POFUT2, POFUT4, POGLUT1, POGLUT2, POGLUT3, POLD2, POLE, POLE4, POLK, POLR1D, POLR1E, POLR1F, POLR2D, POLR3GL, POMT2, PON2, POU3F1, POU3F3, POU4F1, PPARGC1A, PPARGC1B, PPEF1, PPIA, PPIC, PPID, PPM1F, PPM1J, PPM1K, PPP1CC, PPP1R14C, PPP1R18, PPP1R9A, PPP2R2B, PPP2R5A, PPP4R3B, PRAF2, PRDM13, PRDM7, PRDX1, PRDX6, PREP, PREX1, PRICKLE1, PRICKLE2, PRKAR1B, PRKCA, PRKCB, PRKD3, PRKG1, PRKG2, PRMT2IP, PRMT7, PRNP, PROSER2, PRPS2, PRR5, PRSS23, PRSS35, PRTFDC1, PRTG, PRUNE2, PSAT1, PSEN2, PTBP1, PTBP3, PTCHD4, PTGES, PTGFRN, PTMA, PTPA, PTPN4, PTPRG, PTPRM, PTPRZ1, PUDP, PUF60, PUS1, PVR, PWP1, PWWP3B, PXDN, PXN, PXYLP1, PYGL, QDPR, QKI, QPCT, QSOX2, RAB11FIP4, RAB13, RAB15, RAB22A, RAB23, RAB27A, RAB32, RAB38, RAB3B, RAB3IL1, RAB3IP, RAB4B, RAB5A, RAB7B, RAB9B, RABGAP1, RAC1, RAD50, RAF1, RAI1, RALB, RALY, RAN, RANBP1, RANBP10, RAP1A, RAP2B, RAPGEF2, RASEF, RASGRF1, RASSF3, RASSF8, RAVER2, RBAK, RBFOX2, RBM11, RBM14, RBM19, RBM20, RBM38, RBM43, RBM8A, RBMS2, RBMS3, RCAN1, RCAN3, RDH11, RECK, REEP3, RELL1, REPS1, RERE, RETREG1, RETREG2, RFFL, RFLNB, RGMB, RGS1, RGS10, RGS12, RGS17, RGS20, RHOBTB2, RHOC, RHOD, RHOJ, RHOQ, RHOU, RIMKLA, RIN1, RINT1, RIPK4, RIPOR2, RMDN1, RNASEL, RND3, RNF128, RNF130, RNF144A, RNF144B, RNF150, RNF152, RNF157, RNF19B, RNF43, RNF44, RNLS, RNMT, ROBO1, ROR1, RORA, RORB, RPH3A, RPIA, RPL22L1, RPL39L, RPN1, RPN2, RPP25, RPRD1A, RPS14, RPS2, RPS24, RPS6KA1, RPS6KA4, RPS6KA5, RPS7, RRAGD, RRBP1, RRP1, RRP1B, RRP7A, RRS1, RSF1, RSL1D1, RSPH3, RTF2, RTL6, RTN1, RTN4R, RTN4RL1, RUNX1, RUNX3, RYBP, S100A1, S100A13, S100A16, S100A2, S100A3, S100A4, S100A5, S100A6, S100B, S1PR2, SACK1G, SACS, SALL1, SAMD5, SAMD8, SAMM50, SAT1, SCAF11, SCARB1, SCARB2, SCCPDH, SCEL, SCG2, SCIN, SCML4, SCRG1, SCUBE2, SCUBE3, SDC1, SDC2, SDC3, SDC4, SDCBP, SDF2, SDHC, SEC14L2, SEC24D, SEL1L, SEL1L3, SELENON, SELENOT, SELL, SEMA3B, SEMA3C, SEMA4C, SEMA5A, SEMA6A, SEMA6B, SEMA6D, SEPHS1, SERBP1, SERGEF, SERINC3, SERINC5, SERPINA3, SERPINA5, SERPINB2, SERPINB6, SERPIND1, SERPINE1, SERPINE2, SERPINH1, SERTAD1, SESN3, SET, SETDB2, SETMAR, SEZ6L2, SFMBT2, SFXN1, SGCB, SGCD, SGCE, SGMS1, SGTB, SH3BGRL, SH3BGRL3, SH3BP1, SH3BP4, SH3BP5, SH3D19, SH3PXD2A, SH3PXD2B, SH3TC2, SH3YL1, SHC1, SHC4, SHISA4, SHISA5, SHPK, SHROOM4, SIN3B, SIPA1L1, SIRPA, SKP2, SLAIN1, SLAMF7, SLC11A2, SLC12A7, SLC15A4, SLC16A4, SLC16A6, SLC16A7, SLC18A1, SLC1A1, SLC20A1, SLC25A13, SLC25A17, SLC25A33, SLC25A37, SLC25A46, SLC26A2, SLC27A4, SLC29A1, SLC2A10, SLC2A13, SLC2A3, SLC35F1, SLC35F6, SLC35G1, SLC37A1, SLC37A2, SLC37A3, SLC38A2, SLC39A14, SLC39A9, SLC44A2, SLC45A2, SLC48A1, SLC4A4, SLC4A7, SLC50A1, SLC5A3, SLC5A4, SLC6A6, SLC6A8, SLC75A1, SLC7A1, SLC7A5, SLC7A6OS, SLC7A8, SLC9A7, SLCO2B1, SLFN5, SLITRK6, SLK, SLX9, SMAGP, SMCR8, SMIM14, SMIM3, SMIM7, SMPD2, SMS, SMURF2, SMYD2, SNAI2, SNAP23, SNAP25, SNAPC4, SNCA, SNN, SNRPA1, SNRPB2, SNTB1, SNTB2, SNX1, SNX30, SNX8, SNX9, SOAT1, SORCS1, SORCS2, SORL1, SOX18, SOX2, SOX5, SP1, SP8, SPARC, SPATA6, SPATS1, SPATS2L, SPEF2, SPIRE1, SPP1, SPR, SPRED1, SPRING1, SPRR2D, SPRY2, SPRY4, SPSB1, SPTAN1, SPTBN1, SPTLC2, SREBF1, SRGAP2C, SRGN, SRI, SRPX, SRPX2, SRR, SRSF2, SRSF6, SRSF7, SS18L1, SSR1, SSR2, SSU72, ST3GAL1, ST3GAL2, ST7, ST8SIA1, ST8SIA5, ST8SIA6, STARD10, STARD7, STAT1, STAT3, STC1, STEAP1, STIM2, STK11IP, STK24, STK32A, STK35, STK39, STPG1, STRA6, STRADB, STT3B, STX3, STX7, STXBP1, STXBP4, SUB1, SUFU, SULT1A1, SUSD6, SWI5, SYK, SYNM, SYT11, SYT14, SYT6, SZT2, TAB2, TAF12, TAF7, TAFA3, TAFA5, TAMALIN, TANC2, TANK, TARS1, TBC1D10A, TBC1D16, TBC1D19, TBC1D2B, TBC1D7, TBC1D9B, TBCEL, TBX2, TBX3, TCAF1, TCAF2, TCEANC2, TCFL5, TCN1, TCOF1, TCTN3, TDRD3, TDRD7, TDRD9, TDRKH, TENT4A, TENT5A, TEP1, TESC, TESK2, TET3, TEX15, TFAP2C, TFCP2L1, TFDP1, TGFA, TGFB1, TGFBRAP1, THBS1, THEM4, THRB, THUMPD2, TIAM1, TIGAR, TIMP1, TIMP3, TINAGL1, TIPARP, TLE4, TLR4, TLR6, TM2D2, TM4SF1, TM9SF1, TM9SF2, TM9SF3, TM9SF4, TMCC2, TMED4, TMED7-TICAM2, TMED9, TMEM100, TMEM123, TMEM158, TMEM167A, TMEM170B, TMEM179B, TMEM201, TMEM229B, TMEM268, TMEM33, TMEM47, TMEM50B, TMEM59, TMEM63A, TMEM67, TMEM87A, TMEM87B, TMEM98, TMSB4X, TMT1B, TMTC2, TMTC3, TMX3, TMX4, TNC, TNFAIP6, TNFRSF14, TNFRSF19, TNFRSF1A, TNFRSF21, TNFSF9, TNKS, TNS1, TOM1L2, TONSL, TP53I3, TPBG, TPM1, TPMT, TPPP, TRABD2B, TRAF1, TRAF5, TRAM2, TRIB1, TRIB2, TRIM24, TRIM25, TRIM4, TRIM44, TRIM48, TRIM5, TRIM56, TRIM62, TRIM63, TRIM9, TRIO, TRIP13, TRMT61A, TRNP1, TRPA1, TRPM1, TRPM3, TRPM8, TRPV2, TSC22D1, TSC22D2, TSHZ2, TSPAN10, TSPAN13, TSPAN14, TSPAN7, TSPYL2, TTBK2, TTC13, TTC19, TTC3, TTC39A, TTC39C, TTC9, TTF2, TTLL12, TTLL7, TTN, TTYH2, TTYH3, TUB, TUBA1A, TUBB2A, TUBB4A, TUSC3, TWSG1, TXNDC12, TXNDC15, TXNIP, TYRP1, TYW3, UACA, UAP1, UBA3, UBAP1L, UBE2B, UBE2W, UBFD1, UBTF, UBXN4, UBXN7, UCHL5, UCK2, UFSP2, UGCG, UGGT1, UGGT2, UGP2, UGT2B7, UGT8, ULBP1, ULBP2, UNC80, UPP1, URB2, UROS, USF2, USP11, USP53, UTP6, VAPB, VAV3, VCAN, VDAC3, VDR, VEGFA, VEGFC, VIM, VLDLR, VMA12, VMP1, VPS13A, VPS18, VPS33A, VPS35, VPS35L, VPS41, WARS1, WASF3, WBP1, WDFY2, WDR26, WDR35, WDR4, WDR43, WDR72, WEE1, WFS1, WIPF1, WIPI1, WLS, WNK4, WNT5A, WRNIP1, WWP2, WWTR1, XG, XYLB, XYLT1, YES1, YIPF5, YOD1, YPEL2, YWHAH, YWHAZ, ZBTB24, ZBTB46, ZC3H11B, ZC3H12C, ZC3H13, ZCCHC14, ZCCHC24, ZCCHC9, ZCWPW1, ZDBF2, ZDHHC11B, ZDHHC2, ZDHHC23, ZEB1, ZFAND5, ZFP14, ZFP36L1, ZFYVE16, ZFYVE26, ZKSCAN1, ZMIZ1, ZNF106, ZNF114, ZNF275, ZNF28, ZNF326, ZNF410, ZNF468, ZNF527, ZNF536, ZNF569, ZNF570, ZNF600, ZNF611, ZNF622, ZNF689, ZNF700, ZNF703, ZNF749, ZNF765, ZNF773, ZNF862, ZNG1A, ZNRF3, ZP3, ZRANB3, ZSCAN30, ZSWIM5, ZSWIM6, ZYX
Column: elife-63093-supp1.xlsx-DEG_MITF-X6vsEV-SkMEL28-Unnamed_2

Genes (1024): A2M, AASS, ABCB1, ABCB5, ABCC2, ABI1, ABLIM1, ACAD8, ACADM, ACER2, ACIN1, ACOX2, ACP5, ACSBG1, ACSL5, ACTG1, ACTR1A, ADAM19, ADAMTS1, ADD3, ADGRA2, ADGRG6, ADGRL1, AFDN, AFF4, AGFG2, AHNAK, AHR, AIDA, AK2, AKAP11, AKR1A1, ALDH1B1, ALDOC, ALG2, ALK, AMH, AMOTL2, ANGPTL1, ANK3, ANKIB1, ANKRD1, ANKRD10, ANKRD17, ANKRD28, ANKRD9, ANO5, ANTXR1, ANXA1, ANXA2, AOPEP, AP1AR, AP1S1, AP3S2, APC2, API5, APOBEC3B, APOLD1, APPL1, ARFIP1, ARFIP2, ARHGAP15, ARHGAP22, ARHGAP29, ARID3A, ARID5A, ARL1, ARL14EP, ARMC8, ARRDC3, ARSJ, ART3, ASAH1, ASB4, ASPH, ASPHD1, ASTN2, ASXL2, ATF3, ATG16L1, ATL3, ATOH8, ATOX1, ATP11A, ATP1B2, ATP6V0A4, ATP6V0E1, ATP6V1G1, ATRNL1, ATXN1, AVL9, AXL, B3GALT2, B3GLCT, B4GALNT1, B4GALNT4, B4GALT1, BAAT, BANF1, BATF, BCAM, BCAN, BCAR3, BCL3, BECN1, BEND6, BEST1, BFSP1, BHLHE40, BHLHE41, BICD2, BICDL1, BID, BIRC7, BMAL2, BMP8B, BNC2, BNIP2, BNIP3L, BRD10, BRWD1, BSN, BTBD10, BTBD9, BTD, BTK, BTN2A2, BZW2, C12orf57, C1D, C1QL1, C1QTNF3, C21orf91, C22orf23, C2CD3, C5orf15, C8orf58, CA11, CA8, CABLES1, CADM4, CADPS, CAMK1G, CAMK2D, CAMK2N2, CAPN3, CAPS, CARNMT1, CASS4, CBFA2T2, CBFB, CBX5, CCDC102A, CCDC136, CCDC88A, CCL2, CCN1, CCN3, CD63, CDC16, CDC25A, CDC37L1, CDH19, CDH2, CDK16, CDK2, CDK4, CEBPD, CELF2, CELSR3, CENPH, CERS2, CFAP61, CHAF1B, CHCHD4, CHCHD6, CHGB, CHL1, CHLSN, CHMP3, CHRNB2, CHST2, CHST9, CILK1, CLCN7, CLDN12, CLDN15, CLDND1, CLSTN1, CNN3, CNRIP1, CNTLN, COL5A1, COL5A3, COL6A1, COL9A3, COMT, COPS8, COQ8A, CORO2A, CPLX1, CPQ, CRAT, CREBRF, CREM, CRIM1, CRIP2, CROCC, CSNK1A1, CSPG4, CSPG5, CSRP2, CST3, CTDSP2, CTNNA2, CTNNBIP1, CTSA, CTSL, CTSZ, CTXN1, CUX1, CXCL1, CXCL14, CXCL8, CYB5R2, CYP26B1, CYRIB, DAAM1, DAB2, DBNL, DCT, DCUN1D3, DDAH1, DDI2, DDX3Y, DENND2A, DENND2D, DEPDC1, DEPTOR, DHRS2, DHX33, DIRAS1, DISP2, DKK1, DLX1, DLX2, DNAJC27, DNM1L, DOCK5, DOK1, DOK3, DRC4, DRC8, DSP, DST, DTNA, DUSP10, DYNLT3, DYRK2, EBF3, ECHDC1, ECM1, EEPD1, EFCAB14, EFNA1, EFNB3, EIF4G1, ELK3, ELOVL2, EMILIN1, EMILIN3, EMP2, EN2, ENC1, ENO2, ENPP2, ENTPD7, EPAS1, EPB41L2, EPHA2, EPHA5, EPHB3, ERCC1, ERCC5, ERLIN1, ERO1A, ERRFI1, ESR2, ESRP1, EVA1A, EXTL1, FADS2, FAH, FAM107B, FAM124A, FAM161A, FAM167B, FAM171A1, FAM171B, FAM174B, FAM91A1, FARP1, FASTKD2, FAT1, FAT2, FAXC, FBXO17, FBXO32, FBXO7, FDX1, FER1L6, FGFBP2, FGFR3, FGFRL1, FHIP1A, FHIP2A, FHOD3, FIGNL1, FKBP10, FLNA, FLRT3, FLT1, FMN1, FMN2, FN1, FN3K, FNBP1L, FNDC3A, FNIP2, FOXC2, FOXD2, FREM1, FREM2, FRK, FSTL1, FTH1, FURIN, FUT3, FYCO1, FYN, G3BP1, GAB2, GABRA3, GABRG3, GAGE1, GAGE12B, GAGE12F, GAGE12G, GAGE13, GAGE2A, GALNT3, GAN, GAPDHS, GARS1, GAS2L1, GAS7, GCNT2, GCNT3, GGPS1, GHR, GINM1, GJB1, GK, GK5, GLI2, GM2A, GNAL, GNG2, GNG4, GNPTAB, GOLGA1, GPAT4, GPC1, GPC2, GPD2, GPI, GPNMB, GPR137B, GPR143, GPR153, GPR155, GPR157, GPR161, GPR180, GPSM1, GREB1, GRIK2, GRK5, GSE1, GSKIP, GSTO1, GSTO2, GSTP1, H1-10, H3-3A, HDIP1, HELLS, HELZ, HERC3, HEY1, HM13, HMGA2, HMGN5, HMOX1, HNMT, HPDL, HPGD, HPS4, HR, HRK, HSD17B14, HSF4, HSP90AA1, HTN1, IFI16, IFI6, IGFBP5, IGLON5, IL24, IL6R, IL6ST, IMPA2, INCENP, ING3, INKA2, INTS6, IRF4, IRS1, ISG20, ITGA1, ITGA3, ITGA6, ITGA7, ITGB5, ITK, ITPKB, ITPRID2, JPH1, JUN, JUND, KATNAL1, KAZALD1, KCNC3, KCND1, KCNH3, KCNJ14, KCNMB4, KCNU1, KCTD20, KHSRP, KIAA0930, KIF16B, KIF23, KIFAP3, KLF5, KLHL15, KLHL2, KLHL6, KLHL8, KRCC1, KRTAP19-1, LARP6, LEF1, LEPROT, LGALS1, LGALS3, LIMA1, LIMCH1, LIMK1, LINGO2, LIX1L, LMLN, LMNA, LONP2, LOXL3, LPCAT2, LPIN1, LRATD2, LRGUK, LRRC55, LRRK1, LTBP1, LYPD1, LYSET, LYST, LZTFL1, MACROH2A1, MAD1L1, MAGEC1, MAK16, MAP2, MAP3K5, MAP4K4, MAP7, MAPK1, MAPK11, MAPK8IP1, MAPKAPK2, MAPKAPK3, MATN3, MB21D2, MBD3, MBP, MBTPS2, MCC, MEA1, MEGF9, MEIS3, METTL6, METTL9, MFAP3L, MIA, MIGA1, MINAR1, MITF, MLANA, MLPH, MMP15, MMP16, MMP2, MMP8, MPZ, MRPS10, MRPS25, MRS2, MS4A15, MSANTD3, MSRB3, MT2A, MTHFSD, MTURN, MUC19, MXD4, MYEF2, MYL12A, MYL12B, MYL6, MYLK, MYLK3, MYO10, MYO1D, MYO1E, MYORG, NABP1, NANOS1, NAP1L5, NARS1, NAV2, NCAM1, NCAM2, NDST3, NECTIN2, NECTIN3, NEDD4L, NETO2, NEU3, NFATC2, NFE2L3, NFIA, NGFR, NGRN, NHLRC3, NIPAL1, NIPAL3, NKAIN4, NKD1, NLGN2, NLN, NMD3, NOAZFP, NOVA1, NPAT, NPC1, NPL, NPPC, NPTX1, NR2F1, NR4A2, NR4A3, NRAS, NRCAM, NRG3, NRP2, NSG1, NT5DC1, NUBP1, NUCKS1, NUP58, NUP62, NUP93, OBSL1, OCA2, OLFML2A, OLIG2, OPN3, OPN5, OR7A5, OR7C1, OTUD3, OTUD4, OTULINL, OTX1, P2RY1, P2RY11, P4HA2, PACSIN2, PAICS, PAIP1, PAM, PAQR8, PARD6G, PARVA, PBRM1, PCBP2, PCBP4, PCCA, PCDH1, PCDHGA12, PCYT1B, PDCD6, PDE3B, PDE4D, PDE4DIP, PDE7B, PDGFC, PDZRN3, PEG10, PELI1, PELI2, PEPD, PERM1, PEX10, PEX5L, PGCKA1, PGM1, PHAF1, PHF19, PHKA2, PHLDB2, PI15, PIK3CD, PIR, PITPNC1, PKD1L1, PKD1L2, PLA2G4A, PLAAT3, PLAGL2, PLAT, PLCB1, PLEKHA1, PLEKHA5, PLEKHB2, PLEKHH1, PLK2, PLPP3, PLS1, PLSCR1, PLXNA1, PLXNB2, PLXNC1, PMEL, PMEPA1, POLR2F, POLR3G, POLR3K, POU3F1, POU3F2, PPARGC1A, PPARGC1B, PPFIA1, PPFIBP1, PPM1A, PPM1E, PPM1F, PPM1K, PPP1R14C, PPP1R37, PPP2R1B, PPP2R5C, PRDM4, PRDM7, PREX1, PRICKLE3, PRKACB, PRKD3, PRMT2, PRNP, PRSS56, PRTG, PSAT1, PSEN2, PTBP2, PTDSS1, PTGER4, PTP4A1, PTP4A2, PTPDC1, PTPMT1, PTPN14, PTPRF, PTPRU, PTPRZ1, PTX3, PXK, QKI, QPCT, R3HDM1, RAB11FIP2, RAB11FIP4, RAB17, RAB27A, RAB32, RAB38, RAB39A, RAB3A, RAB3B, RAB3C, RAB6B, RAB8B, RANBP10, RAP1GDS1, RAP2B, RAPGEF2, RAPGEF6, RAPH1, RASEF, RASL10B, RBM12, RBMS2, RBMS3, RBPJ, RCAN1, RCC1L, RELL2, RERE, RETREG1, RFLNB, RFTN2, RGL1, RGS12, RGS20, RHBDF1, RHOB, RHOC, RHOJ, RHOU, RIMS3, RIPK4, RLBP1, RMP64, RNASEL, RND3, RNF144A, RNF144B, RNF150, RNF19B, RNH1, RNLS, ROPN1, RORA, RORB, RPL31, RPS24, RRAGD, RRAS, RSPRY1, RTF2, RTKN2, S100A1, S100A10, S100A13, S100A3, S100A4, S100B, S1PR2, SAMD5, SAMTOR, SBK1, SCAMP5, SCARB2, SCARF2, SCD5, SCG2, SCML1, SCRG1, SDC4, SDCBP, SEC14L2, SEC22C, SEC23A, SEC23IP, SEH1L, SEMA3A, SEMA3C, SEMA3D, SEMA5A, SEMA6A, SEMA6B, SEPTIN3, SEPTIN6, SERINC5, SERPINB2, SERPINF1, SERPINH1, SERPINI1, SESN3, SESTD1, SETDB2, SEZ6L2, SFRP1, SGCD, SGPL1, SGTB, SH3PXD2A, SH3PXD2B, SHC4, SHTN1, SIDT2, SIRAL2, SIRPA, SLAIN1, SLAIN2, SLC11A2, SLC16A10, SLC16A6, SLC18B1, SLC19A2, SLC1A3, SLC24A5, SLC25A13, SLC25A16, SLC25A25, SLC25A4, SLC25A43, SLC26A2, SLC2A10, SLC35F1, SLC35G1, SLC37A1, SLC37A2, SLC39A11, SLC44A2, SLC45A2, SLC49A4, SLC61A1, SLC6A15, SLC6A17, SLC7A2, SLC7A6, SLCO4A1, SLCO5A1, SLF2, SLITRK2, SMURF2, SNAI2, SNAPC3, SNRPB2, SNX30, SOCS2, SOD3, SORBS2, SORCS1, SP6, SPAG1, SPATS1, SPATS2, SPATS2L, SPEF2, SPESP1, SPICE1, SPOPL, SPP1, SPRY1, SPRY2, SPRY4, SQSTM1, SRD5A1, ST3GAL6, ST6GALNAC3, STARD10, STK32A, STMN3, STRAP, STX2, STX3, STX7, STXBP1, STXBP5L, SUSD6, SWAP70, SYNJ1, SYNPO2, SYP, SYT11, SYTL5, SZT2, TACC1, TAMALIN, TANGO6, TAPT1, TBC1D14, TBC1D16, TBC1D24, TBC1D9, TBKBP1, TCEA2, TCF3, TDO2, TDRD3, TDRD7, TESK2, TFAP2C, TFPI, TGFB1, TGFBI, TIMM10, TIMM44, TIMP1, TK2, TM4SF1, TM4SF19, TMBIM6, TMCC3, TMED4, TMED5, TMEM123, TMEM145, TMEM192, TMEM198, TMEM219, TMEM245, TMEM268, TMEM35B, TMEM38B, TMEM39B, TMEM64, TMEM69, TNC, TNFAIP3, TNFAIP6, TNFRSF12A, TNFRSF19, TNNT1, TNS3, TOM1L2, TOMM20, TP53TG3D, TPCN1, TPPP, TRIM25, TRIM4, TRIM48, TRIM63, TSC22D1, TSC22D2, TSPAN10, TSPAN14, TTC39A, TTC8, TTYH2, TTYH3, TUBA1A, TUBB4A, TWSG1, TYRP1, TYW2, UAP1, UAP1L1, UBAP1L, UBE2D1, UBE2J1, UBE2Q2, UBE4A, UBR5, UGCG, UHMK1, ULK4, UPP1, USB1, USP15, USP46, USP53, USP54, VASH1, VAT1, VEPH1, VPS33B, VSIG10, VSIG10L, VSIR, VSTM2L, VTN, WASF3, WDR36, WDR91, WDSUB1, WHRN, WSB1, WWC3, WWTR1, XIAP, XPR1, XYLB, ZAP70, ZBED6, ZBTB43, ZC3H11B, ZC3H13, ZC3H7A, ZCCHC24, ZDHHC11B, ZDHHC2, ZDHHC23, ZFYVE16, ZFYVE21, ZFYVE26, ZMAT3, ZNF106, ZNF528, ZNF577, ZNF703, ZNFX1, ZSWIM4
Column: elife-63093-supp1.xlsx-DEG_siMITFvs_siCTRL-501Mel-Unnamed_1

Paper: PMC7857731 (part 3 of 5)
